Paper: PMC6120754
Gene lists read by software from the paper's tables and supplementary files (Rummagene). Names were converted to human gene symbols, whatever the organism studied; row order is not kept.

Column: elife-38867-supp1.xlsx-Supplementary_File_1-Unnamed_1
Caption: of human macrophages with the AhR agonist (Figure 1E, Figure 1—figure supplement 2D,E and **Supplementary file 1**)  Top 100 upregulated genes in AhR activated macrophages.The fold change in mRNA levels, relative to carrier treated cells, for the top 100 AhR-activation-induced genes is given
Genes (89): ABHD12, ABI3, ADK, ADORA3, ANXA11, ATP8B4, BHLHE41, BTG2, CADM1, CAMK2B, CCM2, CD163L1, CD226, CD93, CDKN1A, COL23A1, CXCL8, CXCR5, CYB561A3, CYGB, CYP1B1, DYNLT5, EPB41L3, EPHB2, F13A1, FCRLA, FUCA1, GAPT, GCLC, GCNT1, GPR162, GPR183, GPR68, GPR82, GREM1, HBEGF, HK2, IER3, IL18BP, IL1B, INSIG1, IRF2BP2, IRF5, ISYNA1, ITGB7, KIAA1671, KLF13, LPAR2, LPAR6, MAFF, MAOA, MAPK8IP2, MEF2A, MIDN, MSC, NBL1, NCF1, NCF4, NINJ1, NISCH, NOTCH1, NQO1, PDPN, PHLDA1, PLEKHF1, PSTPIP2, PTGFRN, PTPN6, QPRT, RAP1GAP, RASAL1, RIN1, RUNX3, SAMSN1, SELENOP, SEMA6B, SH3PXD2B, SLC16A6, STOX2, TACC2, THBD, THBS1, TIPARP, TIPE3, TMEM119, TMEM45B, TNFSF14, TRIM54, XYLT1

Column: elife-38867-supp1.xlsx-Supplementary_File_1-Unnamed_3
Genes (85): ABCB4, ABCC4, ABHD12, ABI3, ADK, ADORA2B, ADORA3, AKAP11, APBB3, ARL4C, ARMC9, BEX1, BTG2, CAMK2B, CCM2, CD163L1, CDKN1A, CHN2, COBLL1, COL23A1, CXCL8, CYGB, CYP1B1, DMXL1, EPB41L3, ETS2, F13A1, FCGR2B, FUCA1, GAPT, GCNT1, GFRA2, GPR183, GPR68, HBEGF, HOXA5, HSPE1, IGF1, IL18BP, IL1B, INSIG1, ITGA9, ITGB7, LPAR6, LRP5, MAFF, NBL1, NCF1, NCF4, NISCH, NT5DC2, OLR1, PDGFB, PDK4, PHLDA1, PMP22, PRDM8, PTGFRN, PTPN6, QPRT, RAB38, RAP1GAP, RASAL1, RASSF2, RBP1, RGS10, RNASE1, RPL8, RUNX3, SAP30, SEMA6B, SLC16A6, SLC1A5, SLX1B, SRPX, TACC2, TFAP2C, THBD, THBS1, TIPARP, TIPE3, TMEM119, TMEM26, UBE2U, XYLT1

Column: elife-38867-supp1.xlsx-Supplementary_File_1-Unnamed_5
Genes (83): ABCB4, ABHD12, ABI3, ADK, ADORA3, ALOX5, ATP2A3, ATP8B4, CADM1, CAMK2B, CCL1, CD163L1, CD226, CDK5RAP2, CDKN1A, COL23A1, COLEC12, COLQ, CXCL8, CXCR5, CYGB, CYP1B1, DYNLT5, EPHB2, F13A1, FUCA1, GCLC, GCNT1, GPR183, GPR68, GREM1, HBEGF, HOXA5, HSPA5, HSPE1, IL18BP, IL1B, INSIG1, ISYNA1, ITGA11, ITGB7, JARID2, KCNF1, LMOD3, MAFF, METRNL, MIGA1, NCF1, NCF4, NISCH, NQO1, NT5DC2, PDGFRA, PHLDA1, PSTPIP2, PTGFRN, PTGS2, PTPN6, RAB38, RAP1GAP, RASAL1, RBM38, RNASE1, RPL10, SAMSN1, SEMA6B, SLC16A6, SLC25A24, SLC26A11, SLC2A3, SLC9A9, SNAPC1, SRPX, STAB1, TACC2, TEX12, TFAP2C, THBD, TIPARP, TIPE3, TMEM119, TNFSF14, ZNF395

Column: elife-38867-supp2.xlsx-Supplementary_File_2-Unnamed_1
Caption: number of genes appeared to be repressed (Figure 1E, Figure 1—figure supplement 2D,E and **Supplementary file 2**)  Top 100 downregulated genes in AhR activated macrophages.The fold change in mRNA levels, relative to carrier treated cells, for the top 100 AhR-activation-repressed genes is given
Genes (92): ANLN, ASPM, AURKB, BUB1, CCL3, CCL3L1, CCL3L3, CCL4L1, CCL4L2, CCL8, CCNA2, CCNB2, CCNE2, CDC20, CDC25A, CDC45, CDCA5, CDT1, CENPM, CEP55, CHAF1B, CHEK1, CKAP2L, CXCL10, DEPDC1, DLGAP5, DNAJC9, E2F2, EPSTI1, EXO1, FBXO5, FEN1, GAL3ST4, GINS2, GMNN, H4C3, HAMP, HELLS, HELZ2, HERC5, HMMR, HSPE1, IFI44, IFI44L, IFIT1, IFIT2, IFIT3, KIF11, KIFC1, MAD2L1, MARCKS, MCM10, MCM2, MCM4, MCM6, MCM7, MELK, MX1, MX2, NCAPG, NDC80, NEXN, NUSAP1, OASL, OIP5, PCLAF, PCNA, PLK4, PLPP3, PLSCR1, POLE2, PRC1, PRIM1, RAD51AP1, RFC4, SIGLEC14, SP110, SPC25, STIL, STMN1, TK1, TMEM106C, TMEM97, TOP2A, TRIP13, TTK, TYMS, UBE2C, UBE2T, UHRF1, UNG, USP18

Column: elife-38867-supp2.xlsx-Supplementary_File_2-Unnamed_3
Genes (88): AIM2, ARHGEF15, ASAP2, CALHM6, CCL13, CCL8, CCNE2, CD80, CDC45, CMPK2, CXCL10, CXCL11, CXCL2, CXCL9, DDX60, DDX60L, DHX58, EIF2AK2, EPSTI1, FBXO7, GAL3ST4, GBP1, GBP4, GBP5, GINS2, HAMP, HELZ2, HERC5, HERC6, HESX1, IFI27, IFI35, IFI44, IFI44L, IFIH1, IFIT1, IFIT2, IFIT3, IFITM1, IFITM2, IFITM3, IL1RN, IL4I1, IRF7, ISG15, ISG20, JUP, LAP3, MCM10, MRGPRG, MX1, MX2, NT5C3A, OAS1, OAS2, OAS3, OASL, P2RX7, PARP14, PARP9, PDGFRL, PLAAT3, PLSCR1, RIGI, RSAD2, SAMD9, SAMD9L, SDS, SOD2, SOX2, SP110, STAT1, STAT2, SYNM, TAFA3, TNFAIP6, TNFSF10, TNFSF13B, TOR1B, TRIM22, TRIM5, TYMS, UBE2L6, UHRF1, USP18, VCAM1, XAF1, ZC3HAV1

Column: elife-38867-supp2.xlsx-Supplementary_File_2-Unnamed_5
Genes (93): ATAD2, BUB1, CCL7, CCNA2, CCNE2, CCRL2, CDC45, CDCA5, CDCA7, CDT1, CENPM, CEP55, CHAF1B, CXCL10, DDX60, E2F2, EIF2AK2, EPSTI1, EXO1, FEN1, GBP1, GBP5, GINS2, HAMP, HELZ2, HERC5, HERC6, IFI44, IFI44L, IFI6, IFIT1, IFIT2, IFIT3, IL1RN, IL4I1, IRF7, ISG15, ISG20, KIF11, KIFC1, MAD2L1, MARCKS, MCM10, MCM2, MCM4, MCM5, MCM6, MCM7, MELK, MSH6, MT1X, MT2A, MX1, MX2, MYC, NCAPG, OAS1, OAS2, OAS3, OASL, P2RX7, PARP14, PARP9, PCLAF, PFKM, PLK4, PLPP3, POLE2, POLQ, PRC1, PRIM1, RAD51AP1, RFC4, RSAD2, SAMD9, SAMD9L, SDS, SIGLEC14, SNCA, SP110, STAT1, TIMELESS, TK1, TMEM97, TNFSF10, TNFSF13B, TRIM22, TTK, TYMS, UBE2C, UHRF1, USP18, XAF1

Column: elife-38867-supp4.xlsx-Supplementary_File_4-Unnamed_1
Caption: that were untreated or treated with IFN-γ (Figure 4D, Figure 4—figure supplement 1C,D and **Supplementary file 4**)  Top 100 upregulated genes in IFN-γ treated macrophages.The fold change in mRNA levels, relative to carrier treated cells, for the top 100 IFN-γ-induced genes is given
Genes (88): AIM2, ANKRD22, ANKRD29, APOL3, ASCL2, BATF2, C1QC, CALHM6, CCL2, CCL7, CCL8, CD274, CD38, CD40, CFB, CIITA, CXCL10, CXCL9, EPSTI1, ETV7, FCGR1A, FGL2, FPR1, GBP1, GBP2, GBP4, GBP5, GCH1, GIMAP4, GIMAP5, GIMAP6, GIMAP7, GIMAP8, GK, GPBAR1, GRIN3A, HAPLN3, HLA-DOA, HLA-DPB1, HLA-DQA1, IDO1, IFI27, IFI35, IFI44L, IFIT2, IFIT3, IFITM2, IFITM3, IL15, IL15RA, IL27, IRF1, ISG20, ITGB7, LAP3, LRRK2, MX1, NCF1, NEURL3, NFIX, NOD2, OAS2, PARP14, PLAAT4, PSME2, PSTPIP2, RSAD2, SEMA4D, SERPING1, SOCS1, SOD2, SP140, STAMBPL1, STAP1, STAT1, STX11, TAP1, TAP2, TMT1B, TNF, TNFAIP6, TNFSF10, TNFSF13B, TYMP, UBD, VAMP5, WARS1, XAF1

Column: elife-38867-supp4.xlsx-Supplementary_File_4-Unnamed_3
Genes (90): AIM2, ANKRD22, APOBEC3A, APOL2, APOL3, ASCL2, BATF2, C1S, CALHM6, CASP1, CASZ1, CCL2, CCL7, CCL8, CD274, CD38, CD40, CFB, CIITA, CXCL10, CXCL9, EPSTI1, FAM107A, FAM20A, FCGR1A, GBP1, GBP2, GBP4, GBP5, GCH1, GIMAP4, GIMAP5, GIMAP6, GIMAP8, GK, GPBAR1, GRIN3A, HAPLN3, HLA-DOA, HLA-DPA1, HLA-DQB1, IDO1, IFI27, IFI35, IFI44L, IFIT2, IFIT3, IFITM2, IFITM3, IGFLR1, IL15, IL15RA, IL18BP, IL27, IRF1, ISG20, ITGB7, ITK, NAMPT, NCF1, NEURL3, NFIX, PARP14, PLAAT4, PSMB9, PSME2, PSTPIP2, RSAD2, RSPO3, SDS, SERPING1, SLAMF7, SLAMF8, SLC2A6, SOCS1, SOD2, STAMBPL1, STAP1, STAT1, TAP1, TAP2, TMT1B, TNFAIP6, TNFSF10, TNFSF13B, TYMP, UBD, VAMP5, WARS1, XAF1

Column: elife-38867-supp4.xlsx-Supplementary_File_4-Unnamed_5
Genes (88): ADM, AIM2, ANKRD22, ANKRD29, APOBEC3G, APOL2, APOL3, ASCL2, BATF2, C1QB, CALHM6, CCL2, CCL7, CCL8, CD40, CD69, CFB, CIITA, COLQ, CXCL10, EPSTI1, FCGR1A, FGL2, FPR1, GBP1, GBP2, GBP4, GBP5, GCH1, GIMAP4, GIMAP6, GIMAP7, GIMAP8, GK, GPBAR1, HAPLN3, HLA-DOA, HLA-DPA1, HLA-DPB1, HLA-DQA1, IDO1, IFI35, IFI44L, IFIT2, IFIT3, IFITM3, IL15, IL18BP, IL27, IRF1, ISG20, ITGB7, JAK2, LAP3, LRRK2, MX1, NCF1, NEURL3, NFIX, OAS2, OTOF, PARP14, PLAAT4, PSTPIP2, RSAD2, RSPO3, SAMD9L, SCO2, SEMA4D, SERPING1, SLAMF8, SOCS1, SOD2, SP140, STAMBPL1, STAP1, STAT1, STX11, TAP1, TAP2, TMT1B, TNFSF10, TNFSF13B, TYMP, VAMP5, WARS1, XAF1, ZBP1

Column: elife-38867-supp5.xlsx-Supplementary_File_5-Unnamed_1
Caption: the levels of many mRNAs in macrophages (Figure 4D, Figure 4—figure supplement 1C,D and **Supplementary file 5**)  Top 100 downregulated genes in IFN-γ treated macrophages.The fold change in mRNA levels, relative to carrier treated cells, for the top 100 IFN-γ-repressed genes is given
Genes (96): ACOT2, AKR1C3, ALOX5AP, AMDHD1, ANLN, ASPM, ATP8B4, BNIP3L, BUB1, CAMP, CCDC34, CCNA2, CCNB1, CCNB2, CCNE2, CD300LB, CDC20, CDC45, CDCA5, CDKN2B, CDKN3, CENPM, CEP55, CEP70, CERK, CKAP2L, COLEC12, DCAF6, DEXI, DLGAP5, DPYSL3, E2F2, EXO1, FAM13A, FBXO38, FSCN1, GINS2, GOLGA7B, GPD1, GPER1, GPR183, GPR34, H4C3, HMGB2, HMMR, ITGA3, KIF11, LFNG, LPL, MAD2L1, MCM10, MCM4, MCM7, MXD4, NCAPG, NCK2, NEK2, NMRK2, NOTCH3, NUDT7, NUSAP1, OIP5, OLFML2B, PCLAF, PDE3B, PHACTR1, PODXL, PRC1, RAP1GAP, RGS2, SCG5, SDC1, SLC16A10, SLC25A29, SLC30A3, SPARC, STMN1, TK1, TMEM151A, TMEM158, TMEM97, TMT1A, TNFRSF21, TNFSF14, TOGARAM2, TOP2A, TPD52L1, TTC3, TTK, TYMS, UBE2C, UBE2T, USP2, VWF, XYLT1, ZFP36L1

Column: elife-38867-supp5.xlsx-Supplementary_File_5-Unnamed_3
Genes (91): ACOT2, ADD3, AKR1C3, AMDHD1, ATP9A, BNIP3L, BRI3BP, CAMP, CAPN11, CCNB2, CCND2, CD14, CD300LB, CDC20, CDC45, CDCA5, CDH23, CEP55, CERK, CLEC12A, CLINT1, CLIP4, COLEC12, CXCR4, CXCR5, DCAF6, DENND11, DEXI, DLGAP5, DPYSL2, DPYSL3, E2F2, EPHX4, FAM13A, FBXO38, FSCN1, GADD45A, GPD1, GPER1, GPR183, GPR34, GREM1, HSPA1A, JAML, KCNJ1, LPL, MXD4, MYH10, NCAPG, NMRK2, NUDT7, NUSAP1, OLFML2B, OLR1, OPN3, PCLAF, PDE3B, PDK4, PHACTR1, PODXL, PRC1, RGS18, RGS2, SCG5, SEL1L2, SLC16A10, SLC25A29, SLC45A3, SMS, SPARC, STK39, STMN1, SVIL, TIMP3, TLR5, TMEM151A, TMEM158, TMEM45A, TMT1A, TNFRSF21, TOGARAM2, TOP2A, TPD52L1, TSPAN13, TTC3, TYMS, UBASH3B, UBE2C, VWF, XYLT1, ZFP36L1

Column: elife-38867-supp5.xlsx-Supplementary_File_5-Unnamed_5
Genes (94): ABCC5, AGRP, AKR1C3, ASPM, ATP9A, BCL11A, CAPN11, CCNB2, CCNE2, CD300LB, CDC20, CDC45, CDCA5, CDH23, CDKN3, CENPM, CEP55, CERK, CKAP2L, CLEC12A, COLEC12, CTDSPL, CXCR5, DCAF6, DEXI, DLGAP5, DPYSL3, E2F2, EXO1, FBXO38, FNBP1L, FSCN1, GFOD1, GINS2, GPD1, GPER1, GPR183, GPR34, H4C3, HAMP, HMMR, ITGA3, KIF11, KRT79, MCM10, MCM2, ME3, MFAP4, MRGPRF, MXD4, MYH10, NCAPG, NMRK2, NUDT7, NUSAP1, OLR1, PCLAF, PDE3B, PHACTR1, PHF19, PNPLA7, PODXL, PRC1, RAP1GAP, RGS2, SCG5, SLC16A10, SLC25A29, SLC30A3, SLC45A3, SNAI3, STMN1, STX2, SVIL, SYNGR1, TDRD9, TFPI, TLR5, TMEM151A, TMEM158, TMEM97, TMT1A, TOGARAM2, TOP2A, TPD52L1, TTK, TYMS, UBE2C, UBE2T, USP2, UTS2, VWF, XYLT1, ZFP36L1
